Paper: PMC3224101
Gene lists read by software from the paper's tables and supplementary files (Rummagene). Names were converted to human gene symbols, whatever the organism studied; row order is not kept.

Column: NIHMS36399-supplement-9.xls-Table_S6-Gene
Caption: Thirty-five germ line L1, Alu, SVA and LTR insertions readily confirmed by single-step PCR (**Supplementary Table S6**)
Genes (16): RASGRF2, UCK2, SLC10A7, ENY2, HYDIN, RASA3, ERC2, COL17A1, ZFHX3, CLNK, RIGI, FHIT, OPA1, ASB17, CTNND2, MED12L

Column: NIHMS36399-supplement-8.xls-Table_S5-Gene
Caption: also performed RC-seq upon genomic DNA extracted from pooled human blood, producing 6,150 clusters (**Supplementary Table S5**)
Genes (1962): KIF16B, MEGF10, KIF26A, HS3ST3A1, ACVR1C, ADAM9, PTPRM, CHI3L2, EPS8L2, PDE2A, BICD1, ARHGAP22, EFCAB12, PDE8B, NXPH4, IQCB1, PDE11A, ARHGAP20, SLC22A25, PPP6R2, RET, ANTXR1, VWC2L, FILIP1, MED27, FSTL3, SNRK, SLC5A10, TIMELESS, WDR64, STAC, CPQ, RPL31, IL16, GALNTL6, LHFPL3, YIPF4, LYRM4, EAF2, TTC28, SETD1A, CDC42BPA, STRN4, FNDC5, SRPX, TBC1D24, LNX2, PATL2, ERC2, FIG4, CEP126, EDRF1, PAK5, CRTC3, CAMK2G, CTTNBP2, EML1, TMEM132C, UGP2, ADCY5, HYDIN, HDAC8, PTDSS2, CYYR1, MLPH, SOHLH2, DSCAM, CTNNA2, CLASP1, RASSF5, ZNF410, AP1AR, PGCKA1, HHLA2, NGF, ARSJ, TGFB1I1, CYP2C19, MYO15A, PKM, DMD, CACNA1S, CEP112, TMEM168, TP53I11, SYN3, MLANA, PLCH1, DYM, CFAP47, ZDHHC22, FNDC3B, EFEMP2, CSMD3, ADCY4, KSR2, PLA2G7, DUSP4, SYN2, CELF1, ACTG2, CRACDL, EXOC4, MSH2, TBC1D2, SCNN1B, SLC10A7, CREB3L2, FMN2, PHACTR3, FER, CBFA2T3, CCDC110, SFMBT2, SRGAP1, PDE3A, PKP4, PPP1R9A, ANKUB1, CACNA2D2, UTP25, FUS, BCL11A, JPT1, SCRN3, PDGFC, GALNT14, ASTN2, CBFA2T2, EIF5A, STXBP6, DGKB, NRAP, ZBTB16, WASF3, NTM, OBSL1, ADAM10, KLHL5, TMEM117, MAN1A2, TAFA2, COL17A1, SLCO4A1, PAG1, DISC1, GABRA5, RBM44, CLDN1, SEC62, NCAM2, PLA2G4D, TLE1, GRM7, IQGAP2, PNPLA3, TULP1, TMEFF1, PIP4K2B, GBE1, DGAT2, SERPINB10, VASP, ANKRD12, IQSEC1, SARNP, TRANK1, DNAH14, DSG1, SPATS2L, TSPAN11, F8, RYR2, TMEM86A, KCNH2, DMRT1, KL, SHCBP1, ABHD5, LRMDA, MBOAT1, CLSTN2, KBTBD3, FAM229B, PLEKHM2, CHN2, ARHGEF38, SCARB2, DPH6, RAB31, AFF3, UBE2W, TTLL9, NRXN1, TMEM132D, GLRX3, EPHA2, ARHGEF10, XXYLT1, SORCS1, ANKMY2, UBE2E1, TUB, ITPRIPL2, PLEKHA6, CACNA1H, ETV5, TRIO, CNTROB, COL15A1, XRRA1, NR3C2, LRP10, RAD9A, BRAT1, FAM131A, NEK6, GTF3C1, UTS2B, APOLD1, AQP9, PFKFB1, KCNN3, HOMER1, TGFB3, SLC39A12, PACSIN2, TRDMT1, CD6, DHX33, SPECC1, IFFO2, PCNX4, VSTM2L, PRRX1, CADPS2, PLCB2, WBP1, PRKACB, SLC5A11, SETD3, CCS, LBP, MAPKAP1, GRIA4, FGF8, ECH1, RNF144A, TRABD2A, ADAMTS16, LPAR1, MECOM, RMDN2, BDH1, ARAP1, PLSCR4, ABR, BMP5, SPRED2, FSTL1, ADAMTSL3, OTOGL, DAP, XKR5, PAH, GRK3, TOR1A, DNAH1, LRRC8B, RGS6, ACSS1, ERI3, ABCC8, FAM13A, FAM13C, RAD51B, COL5A2, CCDC141, MUSK, WDR1, PLEKHH1, CTDSPL, GRK4, AGBL4, CNOT2, ZNF83, MAGED1, PWP2, GIGYF2, DNAH8, SLC38A8, MTUS2, ZZEF1, CASD1, PROSER1, PXDNL, SETD4, MOB3B, SND1, DLGAP3, FAM186B, STK36, QTGAL, SHANK2, SLC4A10, VTI1A, CALN1, RB1CC1, WSCD2, TMPRSS4, PLCB1, PSD3, ALK, CACNB4, SYNDIG1, SYT1, MAGI1, PDCD11, PHGDH, FRMPD4, SCIN, SRBD1, GSK3B, L3MBTL4, ELMO1, COBL, BMAL1, SATB2, ICA1, SLC45A2, COL4A4, RGS12, DPF1, THAP2, PLXNA2, CDK6, PELI2, ARFGAP1, TMEM132E, GFPT1, CCDC169, DPP6, IGSF21, MTCL1, PPP2R2B, ACVR2A, MYO5A, EYS, TBC1D1, PRICKLE1, DERL1, CAMK4, CPA4, CCDC7, CYP51A1, MGAT1, FNIP2, ADAMTS12, CD109, ADAMTSL1, PNPLA7, GOLGA1, COLEC12, INO80E, GAPVD1, SMARCD2, GLIS1, PNKD, FLT1, TAF8, PCSK5, TMEM255B, MUC20, MAOA, CASZ1, TFAP2B, KCNQ3, RBM20, CSK, SHANK1, KDM4B, SLC16A12, P3H2, GLCE, ATP6V1B2, OPCML, SLC25A21, ATG16L1, PIEZO1, APMAP, ZNF703, TDRD9, SV2C, UNC13C, SEC23A, ATP1B4, LTBP1, ZBTB22, ENO2, AGBL3, AUTS2, MEIS2, IRF2BPL, ESRP1, DOCK4, CSNK2B, SLC24A3, MYT1L, RAPGEF1, SGCD, UBA6, EFCAB5, IFT54, MRPL33, SPTBN1, BAHCC1, BMP7, KCNIP1, CYTH3, SLAMF1, TSPYL2, WWC2, LTBP2, HGFAC, CNKSR3, NCAM1, ZNF696, PEX16, AGTPBP1, LRIT2, SIGLEC12, ACTL10, IL1RAPL2, SLC22A5, SLC2A3, ZNF385B, PDK1, ACOT13, MCCC2, DISP3, FAM168A, NR6A1, RUFY4, PPIL2, GABRG3, OSBPL3, SCN3B, LSAMP, SPAG5, BHLHE40, DOCK10, RAPGEF5, NKAIN2, HECW2, CNTN4, ELL, ZNF322, RSPH3, KLF1, DENND2B, PRMT8, OSBPL10, RAB2A, PEX11A, TRIM14, SEMA5A, PLK3, JAZF1, MACROH2A1, CEMIP, FNBP1L, NECAB1, DBX2, AGGF1, UGT2A1, PCSK6, EDIL3, HNRNPH1, STMN3, PLXDC2, RASAL2, FAM199X, TMCC3, ITFG2, ELK3, DAB1, VAV1, ZBTB20, DUSP11, ARID2, ADGRG7, NTRK3, GALNT18, LRRC38, ROBO2, SLC30A9, CCDC88A, WDR49, RAB21, KCNMB2, AK5, FAM184B, INPP5F, TSHZ2, MAPT, ADGRL2, PCYOX1, NCOR2, SMARCA1, RAVER2, GREB1L, NR5A1, MCCC1, XRCC4, MUS81, TACC2, CFAP20DC, GLI3, TMEM243, GULP1, LRP4, EFEMP1, ABCC6, GNS, MARCHF4, SBNO1, ADGRF1, SH3RF2, ROR2, GABRB1, ARHGAP44, SLC12A7, SCAMP1, CNTN6, BAIAP2, TMEM184B, EZR, RGMA, KRT72, RIT2, ZNF622, GDPD4, KRT5, NPHS1, CDS1, TCF7L1, CAMSAP3, RASGRP4, PLCB4, ELP4, MBTD1, CAPG, DNAI3, RRBP1, MGMT, RAD23B, CLIP2, ANP32A, DENND11, CDH20, SPIDR, XYLB, RNF152, FBXO34, SMYD3, CPNE4, PPP1R14A, ARFIP1, WFDC11, P2RY12, HMGB3, GPR37L1, ARHGAP35, HACE1, NR1I2, EGFR, DMPK, GRIK5, TIAM1, HDAC9, GYS2, HPSE2, CCDC85C, RASSF8, INSC, KHDRBS2, DDX54, TRIM11, MIER2, SON, ARHGEF28, KIAA1217, GALNT13, C5, MAP1B, SLCO2A1, SLC9A1, SERGEF, PROX1, FBLN5, PIP5K1C, CAV1, NSL1, ANKS1B, CALD1, MINDY4, XPNPEP1, ARRB1, ADAMTSL2, SORBS2, MDM4, ST3GAL6, FRYL, THSD7A, FN3KRP, SH3PXD2B, CEP350, FBRS, MTHFSD, NPTXR, TRABD, PMEPA1, EARS2, ZDHHC14, HECW1, PLXNA4, BRSK2, CCBE1, MITF, FOXP1, CTSV, NUP93, NAALADL2, TEC, DNAAF9, MRPS6, CRISPLD1, SUSD2, CUL9, OTUD7B, CHST11, FRMD4B, ZFPM2, NPHP4, TCAIM, MAGI2, SPON1, ST6GALNAC3, SPTAN1, DNM3, GLE1, ANKRD17, PHLDB1, OTOP2, KY, NCAN, PDE1C, DOK6, VSIR, KMT2C, GLRA2, SPI1, LRRFIP2, IL23R, COL22A1, FGF23, CDKAL1, GRID2, ADCY3, ASTN1, ACE, SLC22A17, PKHD1L1, ABTB3, SFT2D1, GOLGA7B, ZBTB7B, GSN, NR0B2, NRG2, SMAD3, ITGA11, LDLRAD4, ARHGAP42, NFIA, CTNNA1, OLFM3, FSTL5, GAP43, SLC38A1, CNTLN, SLCO3A1, ABCB4, KPNB1, CLTCL1, PIN1, SPTA1, CHD7, CADM1, SETD1B, SLC19A2, ZNF609, NRXN2, TAFA5, SPARC, AZI2, RFLNB, PRKN, AMPD2, SGCZ, MAPK8IP3, ARID4B, CDH23, STK3, CDH8, DSE, FRAS1, SHISA6, GGA2, RGS7, CERKL, ASIC2, EPHA5, KRT4, MAPK4, DGKI, GPR39, MACROH2A2, ARMC2, KCNK12, KLF7, CNTNAP5, TOX2, ELMOD3, KNDC1, OPLAH, EXOC6B, OCIAD2, KCTD1, LRRC8D, IL15, CLEC16A, DGLUCY, KCNB2, PARD6G, PIP5K1B, SULT1C4, MDH1B, COL14A1, IL1RAPL1, ELAVL2, LRP2, ATF6, GSAP, ANK2, ARHGAP18, VRK1, TNFRSF8, PRDM10, GASK1B, PLD5, CMTM7, FBN1, DPYD, TP63, ZC3H4, COL6A5, SHB, RAPH1, EYA1, RALGDS, ILDR1, KSR1, DRICH1, CHMP6, RPS6KA2, LRBA, FARP1, MERTK, PAX3, FLT4, FLI1, TOP1, STK32B, ESYT3, SLC2A7, METAP1D, EHBP1, FRA10AC1, UBTF, BBS7, SIAH3, JAKMIP1, GCHFR, TXNRD2, FBXL3, RYR3, MYO1D, UBR4, ZC3H11D, WASHC5, CASS4, PLEKHM3, PHLPP1, TNKS2, KNL1, KCNQ2, SLC12A8, RARA, SLC13A4, CDH13, CYRIB, ULK4, C9, ABI1, RAB8B, AGAP1, RIN2, PRDM1, TAOK2, ATG14, ARID1B, PLA2G4F, ADCYAP1R1, NDUFV1, SORCS3, MCU, NFATC3, PRDM16, LPAR2, KCNMA1, SLC8A1, LRGUK, MTF2, WRNIP1, C20orf203, SLC37A1, LRRC3B, IGF2, NTRK2, SSH3, KIAA0753, FAM20C, OLFM4, FGD6, DTL, ABLIM3, PALLD, NCKAP1, EPAS1, CACNB2, KIF6, CC2D2B, CPNE7, BMF, BUD23, PHACTR1, ARHGAP31, PWWP2A, PRIM2, MYRIP, ELAC2, STK11IP, MVB12B, NAV3, NRP2, ANP32E, GOLGA7, KCNAB1, ZNF185, CARMIL2, GPR156, SLC13A5, FARSB, PCLO, GPR137, CNNM2, ZFYVE28, STK32C, ESPNL, SNX29, TOP2B, GSTCD, RYK, NPTX1, CCDC148, STXBP1, SULT1C3, PPARGC1A, CORIN, PDE4C, GBP4, RETREG1, C3orf52, ABCB11, FAM107B, DPP10, GPM6A, DNAAF1, PEX10, NHSL1, CAND2, BTG3, IMMP2L, MTCL2, SKI, COL9A1, FHOD3, RELN, RALGPS1, CRAMP1, PRKG1, EIF2B3, POGZ, ELFN2, ARHGEF3, KCNH5, SRPK2, TOX, SRD5A1, MN1, TSPAN8, ZNF382, EBF3, ROR1, ERBB4, OR8U8, ARRDC3, ZMAT4, RCAN2, AIDA, MINPP1, SEZ6L, LIMK2, ELFN1, ACAP3, DENND1A, DNER, RAP1GAP, ARHGAP32, RAD54L2, AGFG2, ADAM28, PORCN, KIRREL1, GRB14, NXPE1, FILIP1L, ESRRG, KLHL35, MTPAP, LSG1, PDE7B, HERC2, CACTIN, ZFAND3, GNB1L, ADRA2B, LRRN2, ARID1A, KCNB1, CD83, ME3, CBLB, CTNND2, MARCHF1, MACROD2, RPL11, MGAT5, STAG1, MYO16, MCC, AGRN, CDC20, MBD1, GPR55, OSMR, ASXL2, PTPRA, RBFOX3, ADAMTS19, SMCHD1, AMOTL1, HRH1, CEP63, CRY2, KLHL1, NAA60, MANBAL, RPTOR, IGF2R, MACROD1, VAMP4, LHPP, TBC1D4, GANC, SCN4B, SH2B2, BCL11B, PTPN13, BCAS3, PCNX2, CYTH2, CERT1, DTHD1, SMOC1, PRR16, KCNQ1, FAM174A, CA3, ABCA13, KCTD15, CNOT6, GEMIN5, NEK1, GRIA3, TMEM266, CCDC85A, P2RY6, C12orf75, GALNT9, PRKAG2, ARHGAP15, LATS2, PSKH2, PLCH2, KCNIP4, RAB11FIP4, TECTA, HUNK, TGM6, C1GALT1, MED25, PCDHGB3, AOPEP, LMNTD1, TMTC2, RGL1, TRAPPC9, ITGB6, SYT2, DNAH10, SHANK3, NDUFB4, CLIC3, CDH18, HTR4, COMMD10, CCDC152, P4HA3, AAR2, FAM149B1, PTPRN2, TMTC4, SH3RF3, SGIP1, CLVS1, RASAL1, CRTC2, DEFB119, SUPT3H, TMEM232, FUT8, GPC1, RBP7, SNTG2, GJC2, ANKRD28, NTNG1, MROH6, ITGA9, INHBB, TGFB2, TMEM145, RAPGEF4, SCN5A, IPO11, QTMAN, GDPD5, DLG1, STRA6, NRG1, COX10, ZNF880, ENOX2, MARCHF3, CAMK1D, COG5, TMPRSS15, DUOX1, ROBO3, TNIK, EML5, CIROZ, REDIC1, NCKAP5, TAF4, SCHIP1, TLL1, CUL4A, PURB, PEX19, LYPD5, WIF1, ADORA3, IFT57, SLC41A3, VANGL2, ISM1, WNK2, LARGE1, LRRTM4, LAMA5, PPAN-P2RY11, KCNC1, KLHL29, ANO10, TMEM131, KCNK9, MCM5, VGF, CDIN1, WDR70, EFHC1, BEND3, MPRIP, CPA6, RBMS3, MTHFD2L, TNFRSF4, CCDC146, CDK8, PUS7, SEMA3D, EPDR1, TTC9, CYFIP2, RORA, ATP8A2, GUCY2D, DNAAF8, TBCEL, PDE4D, ST8SIA4, ARMH3, LRP1, PCARE, KIF1A, HSPA12B, GBA3, RNF220, SEMA4D, GDA, TBC1D12, FGGY, ZBBX, CNOT12, KANSL1L, COL28A1, FGD5, IYD, FMNL2, TSPOAP1, LINGO1, RRAS2, SYNGAP1, KCNH7, HCN1, CTBP2, SLIT3, SACK1B, CSMD1, SLC22A12, AK1, PCDH15, MIPOL1, ACOX3, CIT, SLCO5A1, HK2, TMEM161A, NBEAL2, SNTG1, MYT1, CSRNP1, CREB5, SAMD12, MYO1E, CSMD2, RHEB, SDK1, EBF1, FRK, TSPEAR, PRR30, NTN1, DHTKD1, CDH26, FHIP1A, FOXK2, EDAR, CAMK2A, ADAMTS17, ZAP70, NEGR1, CYSTM1, MDGA2, SUSD4, GRM3, DACH2, PDZRN4, CCDC6, DNAH6, IPPK, PKN2, TPO, ZNF74, CDH24, REPS1, CA8, PITPNB, RAB6B, HSD17B11, SMPX, PAX5, PAPLN, PPM1H, TIAM2, SAMD10, CSTPP1, ABCA8, GSE1, NANS, LYPD6, SIL1, FOXP4, ABCD1, RNASE9, TTLL7, CAMKMT, TH, CCDC191, AFG2A, GLP1R, PPFIA3, NT5DC1, UBE2K, GPATCH2, ARHGAP10, SLC68A1, ADGRD1, MTMR4, ZFAT, GLRA3, ZSWIM6, PCSK7, CARM1, NBEA, CACNA1I, DOCK1, NCALD, NINL, SCP2, FAM3D, PCSK9, ABI3BP, SLC44A3, SLC22A4, AMPD3, KDM4C, PRKCB, ATPSCKMT, XKR4, SOX6, SARDH, SH3PXD2A, BIRC2, POGK, SIGLEC15, ABHD13, PACSIN3, AHSA1, FBXL13, SLC1A3, CSGALNACT1, CAPN10, ZBTB25, COL23A1, ELP1, ANTXR2, GRHL2, ENY2, PRKCQ, UBE2N, CDYL, CFAP95, AMMECR1L, GRID2IP, TTYH1, GFRA1, ATXN7L3, AJAP1, DCC, FAM78B, MARCO, ATP13A1, CPE, NOVA2, STK33, KICS2, SORCS2, CACNA1B, COL4A1, MS4A10, ATP6V0A2, GGA3, CCDC102B, WRAP73, PROM1, CRMP1, ZNF273, ITPRID1, RBM26, NRCAM, CMTM4, LIN7A, OSBP2, CLMP, DIP2C, DDX31, LMAN1, SPOCK1, PRMT7, EBF2, TOPAZ1, NEBL, SCUBE1, SDHAF4, PPAN, STK39, BRD1, OSBPL8, STON2, RALYL, KIAA1671, RUNX1, FGF12, GFPT2, GTF2H5, IRF3, TNNI1, CACNG3, COL4A2, MIDEAS, MYCBP2, PARD3, CUBN, ITGB5, ATXN10, RSRC1, NMD3, CFAP77, EIF4A1, NFATC2, FAM221B, NGEF, ATRN, CHRNB4, FOSL2, PPFIBP1, ZSWIM5, KCNMB4, TBC1D22A, VSX2, CLCN5, ASGR2, DCLK1, TTC29, LGR6, ADAM22, ZFHX3, CAMTA1, RANBP17, MAD1L1, OBSCN, FBXW7, NET1, STC2, SYNPO2, SORBS1, MAML3, TRPC1, DSCAML1, ZNF606, KIRREL3, ALDH6A1, SLC9A9, FLYWCH2, ZNF618, YAP1, HS6ST3, DACT2, PPM1K, EIF5B, PELP1, PRRC1, FAM135B, PKIB, LARS1, EVL, NKAIN3, SIPA1L3, MCM6, ANKRD27, FBXO22, SCAF4, NR4A3, CDH10, HS3ST4, SLCO6A1, PDLIM5, UBAC2, HNRNPD, STARD10, TMEM273, PLCL1, SPTBN5, TRPC6, WIPF1, TNRC6C, MAEA, PALM2AKAP2, RGR, LRRC69, SLC29A3, TRIM44, ISG20, CNTN5, SFXN5, DNAJB6, CD81, IL6R, LHX8, DDAH1, BABAM2, SULF1, OXR1, SLC35F3, RNF180, MCF2L, TET3, ZC3H3, HEATR9, SLC25A26, GPC5, HCN4, RNF146, FHAD1, CD276, PLPP4, STAU1, SUMF1, SMOC2, GATAD2A, CLNK, SEPTIN9, ITIH5, PMM1, PKP1, SASH1, SLC17A7, ZNF423, HMCN1, UNC45B, UNC80, ETV6, PACRG, CYP4B1, ZNF275, BUB1, CARMIL1, ANKRD6, PPM1D, PIK3CD, PDE4DIP, DOCK3, SKIC3, NIN, TMEM18, UBN1, EIF2S2, BCAS1, HHAT, GCLC, GAREM1, CYP26B1, ADGRF3, SERPINA5, PAPPA2, BASP1, CLPB, RERE, SLC4A4, ZPBP, GCOM1, TPD52, GAD2, TENT5D, GRAP2, TBXAS1, ANO4, TRDN, KCMF1, TRPM3, AK8, GMDS, SLC24A2, LOXL1, WNT2, HSPA4L, TTLL4, TALDO1, GLI4, LOXHD1, HID1, PGM1, NCKAP5L, KCND3, SPAG16, GPD2, BRINP2, TOMM22, RBFOX1, VGLL3, PIP4P2, ATP9A, SERPINI1, ZNHIT6, ASS1, BRPF3, AP5M1, HSPA1L, SH2D5, LMX1A, CCSER1, DLGAP4, GALNTL5, MAN2A1, GALNT16, LRP1B, PCNP, RNPEPL1, LAMA3, CENPW, XRN2, MGAT4C, FHIT, ANO2, LSM12, KIF5C, PCSK4, TNKS, MTHFD1L, RPH3AL, REV1, ERN1, FOXN3, RIMS2, FER1L6, HLCS, EPHB1, KAZN, FBN2, FAM120A, CTTNBP2NL, GRM8, CACNG4, GARNL3, HTR2A, RAB3IL1, SNX24, SBF1, NEDD4L, KCNT2, MED16, GABRB3, TDRD1, CFAP221, HIPK1, ADCY2, GRIK4, PIK3AP1, MYOCD, FSTL4, LRP2BP, ST3GAL4, LPCAT2, CDK14, PIEZO2, C8orf34, SRD5A3, USP12, SPEF2, MET, MYOM3, TAP2, MAP3K9, ERICH3, HSD17B4, DIP2B, SLIT2, OTOF, AOAH, RAB3B, SEMA5B, SPMIP4, GALNT15, FAT3, COL4A6, SAMD4A, SRGAP3, CHCHD3, ESR1, GLMP, SUCLG2, CEP72, LPO, LARS2, ZNF112, FREM1, KCNK3, BBS2, CABIN1, CSNK1A1, CYBB, SSBP3, PRKCZ, EPHB2, UNC5D, MYH9, ADD3, FYB1, RRP1B, TAFA1, CDC37L1, USP3, POU6F2, ZNF365, ACOT8, KCNN1, DOCK2, DDX1, ATRNL1, TMX2, ATP2B2, BDKRB2, WTIP, ALDH1L2, STK38L, ARL15, TOP2A, ALDH1A2, SHLD1, THSD4, TENM4, DNAH9, SCTR, RFC3, KCNIP3, PLPP3, GCNT2, MSRA, COBLL1, AIG1, CIMIP6, SLIT1, FAM193B, SRRM4, ZC3H12C, DAPK1, AGO2, KDM2B, SUPT6H, CEP78, ZMIZ1, ADARB2, NAV1, NOX3, GNA15, HTN1, CDH2, PTPRT, CRISP3, PPFIA2, MXD1, CD5, SEL1L2, PCDH7, TMEM45B, RCAN1, PXDN, SSX2IP, CCNY, AKAP6, AKT2, UBE2Z, CCNB3, DEAF1, CSF1R, FMN1, TRPM5, TAC3, NACC2, UPF2, ERP44, FGF18, PEBP1, RTN4, MTSS1, WDFY2, MTX2, BICC1, UBE3C, PTK2B, CNOT4, TNK2, GLIS3, HTR3B, MRPS35, CTNNA3, PLEKHG4B, MLLT10, HNRNPUL1, CELF4, PDE4B, AHDC1, FTSJ3, CC2D1B, ZMPSTE24, TSLIG3B, GRIA1, GPR161, GRB10, PRMT9, TBC1D5, RABGAP1L, ANAPC10, RABL3, LAMA1, ARID3A, ARV1, IQSEC2, WWC1, DPP4, CACNA2D3, USH2A, HHLA1, ENGASE, RFX3, MKLN1, CACHD1, ABCB10, SEPTIN4, CUEDC1, ANKRD42, SCIMP, ST8SIA1, CBX5, SLC30A2, ALKBH8, POLA1, PRKCE, TRPC4AP, MOSPD2, BTBD9, ADAM23, MAPK10, MTIF3, TAS2R38, SCN10A, CA10, TCP1, THSD7B, ART3, CNGA2, CNTNAP2, VWF, MLH3, CPED1, MKS1, CACNA1A, DPP7, SPSB1, TCF4, DTD1, TMX1, SUGCT, TMEM135, STOX2, RBFOX2, PDZRN3, PPM1L, KIF26B, NXPH1, LIPF, LMO7, ADAM12, MYO3B, LINGO2, PTPRD, CACNG2, CNBD1, GRK5, HAPLN4, ATXN1, EFNA5, DNAJC5B, SCAPER, EPHB3, PRUNE2, PROSER2, FAM53B, MED12L, DLEU7, GPC6, VAV2, SMCO2, EPHA3, CCDC170, ARHGAP26, CATSPER3, CDH4, EPHA10, FKBP1A, LMO3, DYNC1I1, FARS2, DYRK4, DPYSL2, ANKRD10, WDR7, DYSF, CACNA1C, CHST15, ST3GAL3, MFF, NAV2, SRCIN1, VILL, AGTR1, SFTPC, RHOA, NPAS3, OLA1, CFAP90, EPHA7, SCFD2, NLRP5, VPS13B, JUP, KCNJ6, SLC24A4, SHC3, FTO, TEX13A, ANK3, PLEKHA7, ATG2B, SHISA9, IFT140, GPR158, MARCHF7, CHD5, XKR6, WDR27, ELP3, TNNI3K, GRIK1, CWC27, BMP6, SLC35E2B, KCP, PARP8, ITIH4, CHCHD6, DLG2, THAP4, GLIS2, HIVEP3, CCDC80, EEFSEC, NF2, CCDC178, PCDH9, TTC39C, CFAP299, TMPRSS2, UBASH3B, NELL1, CMIP, SH3TC1, ITGB4, CDC42EP4, HSD17B1, PDXP, COL19A1, SLC18A2, CHAT, ATP10B, CTIF, FRMPD1, CATSPERB, KCNE3, STAU2, COL13A1, STIMATE, FREM2, PRDM6, GNL2, RANBP3, OTUD7A, GPT2, TENM2, GCH1, NRXN3, PLCXD3, PTPRG, CEP192, INPP5A, HEMK1, RNF31, POLG, STK24, FSHR, HTRA1, MYO9A, ARNT2, SLC4A5, STRN3, PCNT, SIPA1, PRLR, SOX5, PPP2R2D, ATP13A3, XDH, IL17RE, LRRC40, CACNA1E, NADK, CD226, MAN1C1, PATJ, UNC5C, IGDCC4, ROBO1, GRID1, REXO1, MASP1, B3GLCT, OTUB2, MAP3K10

Column: NIHMS36399-supplement-10.xls-Table_S7-Gene
Caption: input DNA (100ng) ultimately lead to the confirmation of 14/14 L1s and 12/15 Alus (**Supplementary Table S7**)
Genes (33): GRID1, PDAP1, CHD7, C1orf21, EFNA2, UNC13B, TEC, WFIKKN2, HDAC1, SEC16A, FZD5, PPP1R16B, LRRC8D, DMXL2, TMEM79, AGAP1, SAP130, PTPRD, RARG, RICTOR, CCSER1, PKP4, RCC2, GPR179, RAI1, GALNT18, ABL2, ASTN2, PLCB4, VAV3, DMPK, MEGF6, GP2
